Paper: PMC3305950
Source: Rummagene, which extracts columns of genes from supplementary tables. Genes are given as human symbols even where the study used another organism, and not in the table's order.

Column: bjc201213a.nxml--Unnamed_3
Caption: untreated and CPM-treated, and (ii) >1-fold change in either direction between untreated and OXP-treated (**Table 2**)  Identifying genes specific to OXPSymbolFallsRPL7L1GJC1FKTNPNPT1IL18LILRB1GABPB2RisesMAP4K4RHBDF2KRIT1BCL7CABCA4MAP1A
Genes (13): AIRE AKR1D1 CCR6 F2R FAM177A1 FARSB IFT38 ITIH5 LAIR1 LILRB3 PCLAF PDE4C ROCK2

Column: bjc201213a.nxml--Unnamed_8
Genes (17): CDAN1 CREB1 DNAJC28 FGA FKTN GABPB2 GJC1 IL18 LILRB1 MSH3 PDCD7 PNPT1 RPL7L1 SALL3 SHCBP1 SLC16A12 SLC44A4

Column: bjc201213a.nxml--Unnamed_0
Genes (13): ABCA4 BCL7C FKTN GABPB2 GJC1 IL18 KRIT1 LILRB1 MAP1A MAP4K4 PNPT1 RHBDF2 RPL7L1
